Paper: PMC6695195
Gene lists read by software from the paper's tables and supplementary files (Rummagene). Names were converted to human gene symbols, whatever the organism studied; row order is not kept.

Column: pgen.1008280.s002.xlsx-Table_wtPAX5_PXIs-PXIs
Caption: and Methods identified 239 high confidence (Saint score above 0.8) PAX5 PXIs (Fig 1B, **S1 Table**)  Identification of PAX5 proximity interactors (PXIs) in Pre-B cells.The diagram displays proteins identified as PAX5 PXIs in 230–238 mouse B-ALL cells. The Saint score and the enrichment of a given protein as compared to what was observed in cells transduced with an NLS-BIRA* is indicated. Proteins previously identified as PAX5 interacting factors [16] or proteins identified by STRING analysis (https://string-db.org) as direct or indirect partners (S1 Fig) are indicated. The table also display GO-terms defined using Gene ontology (GO) analysis performed with PANTHER14.0.(XLSX)  Click here for additional data file
Genes (221): GTF3C4 CTCF ZBED4 GATAD2B PIK3CG PSMD14 NR2C1 RANBP2 IPO4 SNAPC4 FOXO1 DOT1L SIN3A HCLS1 SCAF11 CHD8 KMT2B BRIX1 KDM1A DVL3 LSM7 ACAP1 ATL3 PDHB SF3A3 TAF6 CCNK DNM1L YY1 NR2C2 ARID1A ARID1B DDX1 MDM4 PAX4 EFTUD2 TFDP1 KIF2A TAF15 TPH2 SIPA1 CRKL THBS4 XPO1 HADHB GBP3 EBF1 ANP32A PNO1 SLK CDK12 PFAS PFDN4 LIN54 SMC4 CREM SOX21 ARID2 MYH9 PCDHA9 RFX1 RBM14 PCCA ABCE1 SNX1 NCOA6 SAP130 BCL11A VBP1 ZCWPW1 CHMP5 AHDC1 GBP7 ATAD1 PSMC1 NFKBIZ FLI1 SECISBP2 ELF1 VPS13D PAX5 SMARCA4 NCOR2 ZBTB33 STAT3 ACACB INTS1 RIPOR3 AHRR YJU2B SEC31A MEAF6 IRF2BP2 CPSF7 TRPC5 PIN4 MRPL28 CHAMP1 GATAD2A CRAT CECR2 MEF2D CPSF6 CORO1A CAP1 DLG5 KMT2D HAUS6 DDX6 ZNF292 ERG ETFA VIM STAG2 GSE1 LEF1 E2F6 CUL5 IPO9 TRIP13 ADRM1 SLC12A4 DDX54 EIF4H SUGP2 RCOR3 PRSS1 SMARCD2 FOXP1 GMEB2 PDCD6IP GRM1 HIVEP3 KRT13 LPXN LONP1 MSN YWHAG ARID3A ADCY3 SF1 WDR3 KRT8 RUNX1 ORC3 GTF2H1 PNISR NACA CTPS1 TFAP4 ABCB7 USP9X CUX1 CNTNAP1 BAP1 SMDT1 TCF3 CUX2 MSL3 NCOR1 GNAS ZMIZ1 IKZF1 SMARCE1 TAF9B MYO1C CAD CBFB BAZ2B ALDH9A1 LDHA TCP1 MIDEAS PDIA6 POU2F1 ZIC2 STT3A ZBTB14 ARL1 IKZF3 VAV1 KRT76 MTA1 JMJD1C EFHB TLE3 ARF4 PFDN5 SWAP70 PTBP1 ARFGAP1 CORO1C ZEB2 YWHAZ PIAS1 DPF2 ARID3B MBD2 EP400 BRI3BP RAI1 LENG8 MOGS AMPD2 TIMM50 POLD1 RAB5C SHROOM4 SNX15 DNAJB6 BRD4 HMGA1 ACTL6A NFRKB OGT MSANTD2 EIF3M USP7 TUBGCP3 NCOA3 TAP1
